Source: Rummagene, which extracts columns of genes from supplementary tables. Genes are given as human symbols even where the study used another organism, and not in the table's order.

Genes (15): APOE, ASPN, VCAN, MMP7, FN1, SPP1, TIMP1, COL1A1, THBS2, COL1A2, COL3A1, CA2, MUC5AC, SPARC, BGN
Column: ol-17-03-3191.nxml--Gene
Caption: α1 chain, collagen type I α1 chain (COL1A1), thrombospondin 2, asporin (ASPN) and biglycan (**Table I**)  Top 15 hub genes of differentially expressed genes, with high degreesFN1TIMP1SPP1MMP7CA2COL1A2SPARCMUC5ACVCANAPOECOL3A1COL1A1THBS2ASPNBGN

Paper: PMC6396260
